Paper: PMC4357365
Gene lists read by software from the paper's tables and supplementary files (Rummagene). Names were converted to human gene symbols, whatever the organism studied; row order is not kept.

Column: 13148_2015_54_MOESM2_ESM.xlsx-Hoja1-Gene
Genes (16): CCND1 CRIPTO CTSZ DUSP2 ECRG4 HPN JAK2 LRRC4 MAGEA2 MGMT NNAT PAX8 RB1 RUNX3 TP73 TSPAN32
